Source: Rummagene, which extracts columns of genes from supplementary tables. Genes are given as human symbols even where the study used another organism, and not in the table's order.

Genes (10): TRMT10C TRMT2B MTO1 TRMU PUS1 TRIT1 HSD17B10 TRMT5 GTPBP3 NSUN3
Column: 382.nxml-TABLE_1-Mutated_gene

Paper: PMC11874988
